Source: Rummagene, which extracts columns of genes from supplementary tables. Genes are given as human symbols even where the study used another organism, and not in the table's order.

Genes (10): FZD3, HBS1L, ITGB3BP, KYAT3, MCTP1, NSA2, OSBPL8, PDE4DIP, RAB2A, RPS26
Column: v1.xml-Table_1-GeneSymbol

Genes (44): ALDH8A1, ASRGL1, CD53, CDC25B, CHPT1, CTSB, DDT, DGCR6, DGUOK, DNM1L, EIF2S1, FUS, GSTM5, HBS1L, HMGN1, ITGB3BP, MAP2K1, MTRR, NFE2L2, NME2, NSA2, PCM1, PEPD, PEX6, POLR1D, RAB36, RAD23B, RBM6, RNF10, RPL3, RPL36AL, RPS26, S100A13, SCRG1, SLC35A1, SLC38A1, SPATA7, SRP9, STAT6, STX7, TOMM7, TRAPPC4, UBA52, ZNF148
Column: v1.xml-Table_2-Unnamed_0

Paper: PMC3057235
